Paper: PMC10590106
Gene lists read by software from the paper's tables and supplementary files (Rummagene). Names were converted to human gene symbols, whatever the organism studied; row order is not kept.

Column: peerj-11-15815-s007.xlsx-finalsup2-ProteinName
Caption: shows the top ten dark kinases ranked according to protein-pathway prediction overlap abundance and **Table S4**  Protein-pathway predictions that overlap with protein–protein interactions provided by the dark kinase knowledgebaseTable depicting all protein-pathway predictions produced through our model that overlapped with the Reactome enrichment results produced through protein–protein interactions from the Dark Kinase Knowledgebase. Pathway associations for dark kinases  Click here for additional data file
Genes (29): BRSK2, CAMK1D, CAMKK1, CDK10, CDK12, CDK13, CDK15, CDK19, CDKL1, CDKL3, CDKL5, CLK3, CSNK1G1, CSNK1G2, CSNK1G3, DYRK1B, DYRK2, MARK3, PHKG1, PHKG2, PIP5K1A, PKMYT1, PRKCQ, PRP4K, RIOK2, RIOK3, TLK1, TLK2, VRK2

Column: peerj-11-15815-s006.xlsx-Sheet1-ProteinName
Caption: in representative protein-pathway predictions for 34 of the unique dark kinases in our dataset (**Table S3**)  Protein-Pathway Predictions that Overlap with All NW ReplicatesThis file can be used to generate the subgraph highlighted in Fig. 6 through use with Cytoscape program. Columns are labeled according to their input in Cytoscape. The file includes more nodes that were displayed in the figure. More information on how this data was generated can be found in manuscript (Results ‘Predicted association of understudied CDK19 in TGF-beta receptor signaling: interpretability with path analysis and validation with PPI datasets)  Click here for additional data file
Genes (34): CAMKK1, CAMKK2, CDK19, CDK20, MAPK4, MARK4, MKNK1, NEK6, NEK7, NEK8, NEK9, OBSCN, PAN3, PHKG1, PHKG2, PI4KA, PIK3C2B, PIP4K2C, PIP5K1B, PKMYT1, PRKACB, PRKACG, PSKH2, RNASEL, RSKR, SCYL2, SRPK3, STK36, STK38L, TAOK1, TESK1, TTBK2, VRK3, WNK3
